Paper: PMC3337792
Source: Rummagene, which extracts columns of genes from supplementary tables. Genes are given as human symbols even where the study used another organism, and not in the table's order.

Column: 2040-2392-3-1-S6.XLSX-Sheet1-Unnamed_2
Caption: (based on P values) categories for morphology (Additional file 5) or behavior (Additional file **6**)  Additional file 6Genes in the top 10 mouse phenotype behavioral categories. Excel file with the genes found in the top 10 categories relating to behavioral abnormalities associated with mouse mutations in ASD genes. See Additional file 5 legend for more information  Click here for file
Genes (44): SGSH CACNA1C ARX NLGN3 UBE3A NF1 OPHN1 MKKS MID1 SLC9A6 L1CAM NFIX CASK ALDH5A1 TSC1 GRIA3 RAI1 HOXA1 NIPBL DMD EHMT1 AFF2 MECP2 CHD7 SYN1 POMGNT1 CREBBP IGF2 FOXG1 PRSS12 NAGLU PAFAH1B1 FMR1 TSC2 SCN1A PTEN GAMT GRIN2B AGTR2 DCX OTC PAH DHCR7 SYNGAP1

Column: 2040-2392-3-1-S1.XLSX-Sheet1-ASD112
Caption: genes of major effect for ASD. We began with a carefully curated list of **1**  Additional file 1Gene lists. Excel file containing the lists of the 112 ASD genes and the 31 synaptic ASD genes  Click here for file
Genes (112): FGFR2 SCN1A SLC9A6 PAH MID1 OPHN1 OCRL FGD1 HEPACAM DCX YWHAE SYN1 NF1 SLC6A8 HOXA1 RAB39B TBX1 GATM MED12 NHS ARX NRXN1 SHANK3 ACSL4 CREBBP L1CAM GAMT PHF6 CHD7 ADSL AP1S2 NPHP1 NAGLU POMT1 DMD AGTR2 ARHGEF6 RPE65 STXBP1 KRAS NFIX CACNA1C GNS EHMT1 GRIA3 SATB2 NEXMIF FOXG1 PAFAH1B1 UPF3B PCDH19 SMC1A FOLR1 CDKL5 MKKS NSD1 BTD ATRX FMR1 OTC PTEN ZNF81 RAI1 UBE3A FOXP1 DHCR7 L2HGDH PTCHD1 MECP2 AHI1 CASK RNF135 HGSNAT PHF8 HRAS NLGN3 ZNF674 PRSS12 NDP BRAF MEF2C GUCY2D IGF2 IQSEC2 DMPK CNTNAP2 AFF2 IL1RAPL1 NLGN4X FTSJ1 MBD5 LAMP2 RPGRIP1L SGSH ALDH7A1 POMGNT1 KCNJ11 VPS13B SHANK2 GRIN2B TSC1 CACNA1F CEP290 SYNGAP1 ALDH5A1 NIPBL MAP2K1 KDM5C TSC2 PTPN11 DPYD PQBP1

Column: 2040-2392-3-1-S1.XLSX-Sheet1-ASD31
Genes (31): SYN1 GRIN2B NF1 PAFAH1B1 KRAS PTPN11 IQSEC2 L1CAM SHANK2 ALDH7A1 HRAS NLGN3 ACSL4 IL1RAPL1 CACNA1C SHANK3 TSC1 SYNGAP1 DCX TSC2 DMD CNTNAP2 STXBP1 CDKL5 YWHAE GRIA3 MAP2K1 ATRX NRXN1 ALDH5A1 CASK

Column: 2040-2392-3-1-S5.XLSX-Sheet1-Unnamed_2
Caption: we took the top 10 (based on P values) categories for morphology (Additional file **5**)  Additional file 5Genes in the top 10 mouse phenotype morphology categories. Excel file with the genes found in the top 10 categories relating to morphological abnormalities associated with mouse mutations in ASD genes. The seed list used was the 112 ASD genes. For each category, columns indicate Entrez Gene ID, Gene Symbol, and Gene Name  Click here for file
Genes (51): PTEN AHI1 MED12 HOXA1 KRAS PRSS12 EHMT1 FGFR2 GUCY2D RPE65 ATRX DHCR7 NIPBL CREBBP NLGN3 FOXG1 CACNA1F SYNGAP1 PTPN11 NFIX BRAF TSC1 NAGLU CEP290 PAFAH1B1 CHD7 TBX1 GRIN2B FOLR1 L1CAM ALDH5A1 FMR1 ARX OPHN1 MID1 DCX DMD NDP NF1 TSC2 OTC MKKS SYN1 IL1RAPL1 RPGRIP1L AGTR2 UBE3A SCN1A MECP2 YWHAE POMGNT1

Column: 2040-2392-3-1-S7.XLSX-Sheet1-Unnamed_2
Caption: or behavior (Additional file 6), and all three top categories for electrophysiology (Additional file **7**)  Additional file 7Genes in the top mouse phenotype electrophysiological categories. Excel file with the genes found in the top (n = 3) categories relating to electrophysiological abnormalities associated with mouse mutations in ASD genes. See Additional file 5 legend for more information  Click here for file
Genes (46): SYN1 CACNA1C ARX BRAF AHI1 SLC9A6 NAGLU CHD7 STXBP1 ALDH5A1 L1CAM SCN1A CREBBP PAFAH1B1 AGTR2 PAH RAI1 NDP PTEN GRIN2B AFF2 TBX1 NRXN1 GRIA3 RPE65 OPHN1 PTPN11 YWHAE UBE3A DHCR7 KCNJ11 FMR1 GUCY2D TSC1 OTC CASK DCX FGFR2 PRSS12 NLGN3 MECP2 IL1RAPL1 FOXG1 KRAS TSC2 SYNGAP1
